Paper: PMC10904044
Gene lists read by software from the paper's tables and supplementary files (Rummagene). Names were converted to human gene symbols, whatever the organism studied; row order is not kept.

Column: jci-134-169576-s194.pdf-0-target
Genes (10): VIM, CDH1, COL1A1, LOX, PDHA1, FAS, CDH2, LDHA, ACTA2, ACTB

Column: jci-134-169576-s194.pdf-2-target
Genes (7): PDGFRB, COL1A1, ZEB1, VIM, LOX, PTPRC, ACTA2

Column: jci-134-169576-s198.xlsx-Fig_S7B-Unnamed_0
Genes (441): LRP2BP, ZSCAN25, MAG, GDNF, TNFRSF19, PCCA, INVS, GPR162, APOH, POPDC1, SFRP4, MYC, EXD2, DBR1, FERMT3, CACNB4, TRIM45, PPP2R2C, DEFA5, PPM1J, OLFM4, CPLX2, B4GALNT2, PLAUR, SPARC, DUSP5, ORC1, APEH, FCGBP, RASD1, SLC30A2, CXCR4, DHX32, ZFP36L1, ARID4A, DEFA6, PRSS36, NR4A3, CAMK2B, MMP25, POLR2B, INAFM1, SLC2A3, ADD1, RASSF9, DUSP6, PKNOX2, MFAP5, CXCL12, ARHGAP9, SEMA4A, RPS21, GALNT16, FOXD2, PARS2, GPIHBP1, MTTP, LY6D, PROZ, GGT1, RNF39, AMBP, SERPINF1, RP2, GSN, DXO, ERI2, JUN, F8, PSME2, BMP3, RPL4, MS4A12, SLC6A9, ASPN, RFX3, GUCY1A2, ZSWIM3, TUBGCP6, KLHL32, ADPRH, ENPP3, OGN, SRR, GRB10, FBXW9, CELF2, OXCT1, FYCO1, TBC1D22A, TRIM56, CALCB, EMP1, MADCAM1, RICTOR, LIPG, VSIG1, PPP1R15A, LCN2, MCUB, SPP1, WDR86, PLEKHN1, ZDHHC17, ERBB2, LGMN, CPNE7, NAPRT, CCM2L, FN1, ERO1B, NUGGC, ADAMTS3, DNAJC7, MINK1, RAD51, PLPP3, SLC23A1, PHF10, PTPN5, TNFRSF9, ID3, HPX, IP6K2, GUCA2A, NFKBIA, RASL12, ALDH1L2, CCNJ, SHC1, WT1, TMC5, TIPE2, AOC1, MUC6, MCRIP1, CD79B, HAS1, EDRF1, SHOC1, LYPD2, DOP1A, SLC5A9, RHOB, SH2B2, PTEN, SLC13A2, GLA, EFHD1, SETD7, NUCB1, AFG1L, TWNK, LAMP5, BATF2, LAG3, INCENP, MAST1, KCTD16, NR4A1, MAMDC4, POLR3G, APOA4, KLHL4, TMEM52B, ZBTB42, NCCRP1, DLGAP1, ASL, B3GNT9, DPYSL3, TMEM130, CPQ, CRB2, STUM, CFL2, PTPN18, LYPD8, PIGL, HIPK3, MBOAT7, UNC5C, FCHSD1, FABP6, OSR2, CARD14, MCEMP1, CH25H, TMEM92, TAL1, ATP8A2, GADD45B, MS4A10, ENOX1, CD53, JAK1, ZG16, RUNDC3A, TPGS1, MEA1, MYO1G, DNAJB9, KCND3, FLT4, AGTPBP1, CDHR5, WDR45B, CAPN9, OLFML3, PDGFRL, FGL1, LIPA, RBP2, NOXA1, HSPA1A, TMEM176A, ILDR1, ALAS2, GATD3, SEMA4G, SPATA1, DMTN, ARMH4, XKRX, BLTP3A, PLPP1, TXNIP, COL3A1, NEK7, ARMC5, PFKFB3, IRX3, MTCL1, CCL2, CCN1, CDHR1, OSR1, LCAT, MANEAL, CD69, AQP7, SPTSSB, CNBP, TNFRSF12A, TMEM102, MCL1, PRSS23, ACD, GMPPB, UPK3B, TRAPPC2L, PHEX, ITLN1, BEND6, COG1, PPARD, MORF4L1, AP2S1, THAP2, SHCBP1, COQ3, NR2F1, ECHS1, FNBP1, TTC38, DMTF1, ZBTB39, SLC2A9, EGR3, SRGN, RNF227, MAK, IL15, BCHE, CDHR3, ARHGDIB, SLC38A5, MYL9, MRC2, BAZ2A, GPNMB, SLC25A10, NDRG1, LCK, TMEM236, NAV3, TINAG, LETMD1, MBP, PHGR1, WIPI1, SLC15A1, CCR2, AP4M1, SEPTIN2, MEOX2, BRMS1L, CEP19, AMN, MTFR2, RANBP9, TBX6, SLC6A19, PTGIS, KIF1A, ENGASE, RRAGD, CFAP44, PCOLCE2, TCP11L2, RIN2, FAM161A, TCF23, PLD5, ACADS, ADGRG5, PGAM1, HNMT, SLC6A6, DUSP1, RHOBTB2, NUDT8, ATAD5, NUP153, ANKRD34A, VIM, HAPLN4, POLR2L, ADAMTS7, UGGT1, WDR26, TIAL1, POU2F3, HDC, ECM2, NVL, BBS2, PDK2, IPO4, FGFBP3, GPX7, SOX17, CHSY1, IGFBP3, DISP2, SMOC2, P2RY10, FRMD8, JUNB, RGS2, GJA1, GLT1D1, TMEM37, ADHFE1, TMEM240, CSTB, NME7, TBCD, RPS7, RPTOR, HYPK, FBXO8, MBNL1, ITM2B, PDIA2, CGAS, BTBD1, MYO1A, ALPI, GPR173, LRP1, ESR1, CAMK1, SOCS3, MMP3, TRPM3, ACAN, BRSK2, SERPINE1, COL1A2, BCL9L, CLCA1, SCNN1B, PBX1, NDUFS6, EMX2, ISL1, PRSS27, HAP1, TMEM253, CCNJL, IRX5, SMIM24, ZSCAN29, RAPGEF3, TSC22D3, CCN2, PTGES2, IGFBP5, VILL, MAOA, PDGFD, PPP1R2, RGS1, TMEM71, SLC47A1, FSTL1, DMBT1, SUSD4, NANOG, SLC51A, XDH, FGA, PDSS1, SPATA2L, ADGRG7, DDC, DHDDS, ALKBH8, DCN, GPHN, L3MBTL1, APOC3, STK17B, GATA5, POLR3H, TMEM184A, SGCE, LRRC7, CHTF18, CXCL17, PHB2, PAX9, DIS3L, DDX59, DDIT3, VMO1, DGAT1, SLC23A3, RPL17, LFNG
